Source: Rummagene, which extracts columns of genes from supplementary tables. Genes are given as human symbols even where the study used another organism, and not in the table's order.

Genes (5): MMP13, MMP2, MMP9, TIMP3, TLR9
Column: ol-08-01-0266.nxml--mRNA
Caption: of the control and TLR9 siRNA cells in normoxic, steady-state conditions is shown in **Table I**  Basal mRNA expression in the TLR9 siRNA cells relative to the corresponding control siRNA cells in normoxiaTLR9MMP-2MMP-9MMP-13TIMP-3

Paper: PMC4063648
